Paper: PMC3830111
Gene lists read by software from the paper's tables and supplementary files (Rummagene). Names were converted to human gene symbols, whatever the organism studied; row order is not kept.

Column: 1471-2288-13-130.nxml--Unnamed_0
Caption: We welcomed additional comments by freehand in Question #17. **2**  Additional open-ended comments from respondents (N = 37)The number of responding doctorsTotal number of commentsCategoriesC1C2C3C4C5C6C7C8
Genes (6): C2, C3, C4A, C5, C6, C7
